Paper: PMC9986713
Gene lists read by software from the paper's tables and supplementary files (Rummagene). Names were converted to human gene symbols, whatever the organism studied; row order is not kept.

Column: BLOODA_ADV-2022-007536-mmc3.xlsx-Supplemental_Table_5-Supplemental_Table_5_A_30_gene_panel_capable_of_stratifying_ABC-DLBCL_into_two_distinct_risk_groups; BLOODA_ADV-2022-007536-mmc3.xlsx-Supplemental_Table_5-Unnamed_1
Caption: Supplemental Tables
Genes (28): ANKRD6, CASP7, CCDC141, CNIH4, DHRS3, EGLN1, FRK, KCNQ5, KEL, KLRB1, MYC, MYEF2, PDE4DIP, PEAK1, PGRMC2, PSD3, PTK2, PYGL, SCP2, SEC31A, SIRPA, SLAIN2, SSBP2, TCN2, TNFRSF9, TPM1, UBB, WIPI1
